Source: Rummagene, which extracts columns of genes from supplementary tables. Genes are given as human symbols even where the study used another organism, and not in the table's order.

Genes (511): RLF, ERAL1, DDX5, BAZ1B, COPG2, NCDN, DDX3X, ELAVL1, BUB1, NUDT21, HNRNPK, ALYREF, RBM10, CLSPN, MATR3, PSMD6, CNTD1, CHERP, SART3, TBP, ILF2, ABCF1, SKP2, CSAD, CCNK, APLF, DDX47, DDX55, TTK, SF3B4, FNDC1, GNL3, PCNA, IPO5, EIF3K, PPP2R1A, MZT2B, EIF3E, ARF4, CMC2, PURA, NOC3L, CPSF2, PSMD8, LARP7, DNAJC19, HNRNPF, EIF3M, MYL6, TSNAX, RBM25, MCM7, BMS1, QKI, PDCD11, TFAM, TSR1, UQCRB, TIMM44, CISD1, PARK7, BUB3, WDR11, SND1, HSPA8, NOP2, EIF3L, H1-0, DSN1, NASP, STRAP, CDCA3, EEF1B2, TSLIG1, TRIP4, CTR9, RBBP4, RBM7, TMED9, TTC1, TIMM50, ATXN2, RAN, SET, STAU2, ID4, CPSF1, NXF1, UBE2O, DHX30, RBM17, TCF25, SPEG, SLIRP, SNRPA, IPO8, HSPB1, HNRNPD, PFDN4, CKAP4, SDHB, NOX1, CIRBP, RAP1B, HNRNPL, PPP1CB, PTCD3, PPIL1, AQR, DDX21, SKP1, CCNB1, KCTD5, N4BP1, MCM5, CKAP5, ANAPC10, CPSF7, VAPB, LMAN2, CDK1, NUSAP1, BOLA2, RBM4B, DHX29, RAB6A, POLR1C, ANK2, LYAR, PWP2, TECR, TRIM28, PSMD1, BAG3, EIF3A, RRBP1, SMNDC1, GRSF1, RFC4, STAU1, PLCH2, STT3A, SRSF5, HDAC1, DLK1, ANAPC5, DDX27, MAGT1, FXR2, PRC1, RPL14, RBM39, DDX24, EBNA1BP2, EEF1G, PABPC4, EEF2, SRRM2, SCRT2, COA6, BZW2, PTGES2, ARCN1, SGTA, TSEN34, TOP1, RRM1, PRDX1, ZFR, LSM12, YAF2, PELO, H2AX, RCC2, GTPBP4, BAG2, UPF2, SRSF1, KPNB1, UPF1, FAS, CDK20, COPE, CCNA2, RBM15, TEC, NAF1, LTV1, COPB1, KCTD2, MED4, CKS2, RBM14, ERC2, SPIN1, LSM2, IWS1, PTH2, AKT1, DHX9, ATP5MK, ALDOA, DCAF5, USP9X, SMG1, C1QBP, DDOST, UBAP2, PRPF31, KRT8, SNIP1, NAT10, COPA, CDC20, CDK2, MAZ, SRP68, TRA2B, HAT1, PHF8, SMAD4, MTA2, CEBPZ, DDX17, PSMD2, NOP58, APC, CDC16, LARP1, PPP4R2, RHOC, ELOB, DCTN1, IRS4, DCAF7, DPM1, KIF11, RAB5A, H1-10, DBR1, HACD3, LSM4, MCM3, KIFC1, PPM1B, SKIC8, HADHB, KRR1, COPZ1, VBP1, PSMD3, WDHD1, SRSF6, SDHA, SF3A1, EEF1A1, SRSF9, EIF3D, HSD17B10, CSTF3, HADHA, AAR2, FXN, HCCS, MTA1, CENPU, PFDN1, KIF22, ELOC, HSPA5, CKS1B, MTDH, DHX37, TP53, CDC27, MKRN1, U2AF1, RPP30, RBM26, NKRF, RBMX2, PPP1CA, MTCL1, PLK1, G3BP2, GRWD1, PARP1, FLNB, PFDN5, SFPQ, SRP72, RRP1B, AAMP, VAT1, ASF1B, RBMX, SRRM1, ZC3H4, ECI2, PRPS1L1, FBXO5, PSMD4, CDT1, SRPK1, TMX1, HELLS, RFC5, QPCT, EIF3F, MSI2, PGAM5, NPM1, PDS5A, EIF2A, TBL2, BANF1, PHF6, ATP5PO, SNRPD3, CLPX, EIF1B, NOC4L, HNRNPM, ASCC1, NCBP1, FZR1, PLRG1, STUB1, PHAX, RIOK1, CDC73, UTP11, SGPL1, RGS11, SF3B2, AIMP2, CUL2, MED6, RTCA, LARP4, TXLNA, PPIH, SSBP1, BORA, ANXA2, MOV10, PPM1G, BUB1B, RBM42, CSDE1, SF3B3, TRMT1L, AIFM1, SLBP, EIF3I, SF3B1, SRP14, EDDM3B, PAIP1, KHSRP, FLNA, PHF5A, NUFIP2, SMC2, ADRM1, NSA2, MYO10, PA2G4, PWP1, RFC3, PPP6R3, BAG6, XRN2, HNRNPU, LRP1, AHSA1, PPIE, NCBP2, PSMD7, PNO1, LSM3, PDCD5, RFC2, COX5A, UQCC3, POLR2B, U2AF2, HNRNPC, TROAP, DHX15, POP7, IFRD1, PRPF19, MSH6, NPM3, PTBP1, CUL1, QPCTL, FUS, CTBP2, HNRNPR, CDC40, PDIA6, PFDN2, ASPM, BCAS2, EIF3G, FKBP5, RFC1, MYCBP, TXNRD1, CCT6A, YPEL5, RBM28, RBM3, SMU1, RBM34, ZC3H8, AP3M1, NOB1, DCTN2, DDX54, DHX57, HUWE1, BTAF1, WDR36, PSME2, NOC2L, ANAPC13, TMCO1, MCL1, GAR1, POP1, HMOX1, PFDN6, RTCB, XRCC6, CDK12, CDC26, MAP4, CPSF3, SRRT, CUL4A, EIF3B, UBB, G3BP1, PYM1, SRSF7, UBL4A, STIP1, SPTLC2, PARP4, LDHA, SNRPD2, UTP3, LDHB, CDC5L, KIN, PABPC1, ABCF2, CCDC8, DDB1, ILF3, PSME3, SRP54, DNMT1, COPB2, SFXN1, PCLAF, HSPA9, KRI1, UBR5, PAM16, NSUN2, TMA16, JUN, DDX6, PRPF18, FXR1, ARL8A, SEC63, ANAPC16, PABPN1, BLOC1S1, TERF1, SMC4, FRG1, CDC23, CPSF6, DRG1, CHEK1, AKAP8, ACTC1, SRPRA, WDR77, GPRASP2, WDR82, GRB2, LAMP2, RCN2, CKAP2, PCBP2, VDAC2, RO60, NOP14, PHB1, RIOX2, HDAC2, PRPF3, XRCC5, TUFM
Column: pbio.3000975.s009.xlsx-FLAG-Cdh1_IP-MS-Description; pbio.3000975.s011.xlsx-Cdh1_IP-MS_This_study-Description
Caption: expressing amino-terminal-tagged FLAG-Cdh1 or an empty vector and analyzed precipitated proteins by mass spectrometry (**S2 Data**)  FLAG:Cdh1 IP from 293T cells, analyzed by mass spectrometry.(XLSX)  Click here for additional data file

Genes (52): GMNN, KIFC1, CCNB2, NEK2, KIF11, TTK, MCL1, FAN1, PCLAF, HECW2, HMMR, CCNB1, BUB1, TPX2, CCNA2, AURKB, AURKA, NUSAP1, PIMREG, BARD1, USP37, ECT2, NDC80, CDC25A, SGO1, ANLN, CKAP2L, PLK1, CDC20, ZC3HC1, CDT1, CDR2, CDC25B, PTTG1, KIF22, GTSE1, ERBB4, STIL, BCL2L11, PTTG2, CDCA3, SASS6, TK1, KIF18A, UIMC1, NINL, TEX14, FOXM1, CKAP2, BUB1B, DLGAP5, CENPF
Column: pbio.3000975.s011.xlsx-Validated_APCC_subs_Bakos-Description; pbio.3000975.s011.xlsx-Comprison_to_Bakos-APC-C_substrate_curated_by_Bakos_et_al
Caption: identified APC/C substrates, interactors, proteins degraded at mitotic exit, or proteins ubiquitylated in mitosis (**S4 Data**)  Comparison of APC/C substrates identified here to other studies which identified APC/C substrates using alternative methods.(XLSX)  Click here for additional data file

Genes (33): FOXRED2, CDCA3, SGO1, KIF22, DLGAP5, STIL, CDC20, CUEDC2, FOXM1, NINL, HMMR, KIF11, BUB1, SASS6, CDC25A, USP37, AURKB, CDC6, CDC25B, PTTG1, CKAP2, NEK2, BUB1B, NUSAP1, FAN1, TK1, CENPF, GLS, PFKFB3, CDC25C, TPX2, PCLAF, BRSK2
Column: pbio.3000975.s011.xlsx-Validated_KEN-APCC_subs_Davey-Description

Genes (32): PCLAF, CDC25C, CDC20, CDCA3, DLGAP5, TPX2, FOXM1, SGO1, PFKFB3, BRSK2, BUB1, PTTG1, NUSAP1, KIF11, SASS6, GLS, BUB1B, AURKB, NINL, CDC25B, FAN1, CUEDC2, CENPF, CDC25A, KIF22, CKAP2, FOXRED2, TK1, NEK2, CDC6, USP37, HMMR
Column: pbio.3000975.s011.xlsx-Comparison_to_Davey_KEN-APC-C_substrate_curated_by_Davey_and_Morgan; pbio.3000975.s008.xlsx-Figure_1C-Unnamed_1

Genes (128): PIP4P2, NEK9, SRP19, AURKA, CKS1B, RNF4, ARL6IP4, NDFIP2, REG1A, FDFT1, RNF114, ALK, ITM2C, SLC6A15, RNF185, ASXL1, SLC1A1, CAMK2B, WDR45, UBTD2, SLC23A2, UEVLD, CYP26A1, CTTN, SUMO1, HGS, CDIP1, CUL3, UBE2C, FES, DNAJB6, SLAIN2, DYRK3, ARL4C, LCK, TEC, ZNF286A, NEK2, ESYT2, XIAP, EPHA4, IFI6, BUB1, WDSUB1, KCNAB2, CABP4, FAF2, CHLSN, TRIM52, BLK, TCEANC, PASK, FGFR4, PLEKHG5, AURKC, EIF1AX, RPS6KA4, ABRAXAS2, C9orf43, SMARCD2, AURKB, CHMP6, CHUK, CCNG2, PLK1, CSNK1A1, TMA16, LRP4, MAP3K11, NTRK1, ZAP70, FLT1, CALM2, ARRDC3, PIMREG, RASL10B, TMEM175, GMNN, EPHA8, SNX20, NDFIP1, NGLY1, CAMK4, TRIM21, RSPRY1, DEXI, RBCK1, PSMD4, ANKRD13A, SCAMP3, CDC20, MFSD12, ANKRD13D, PSRC1, NR4A3, LAPTM4A, AVPI1, IER3, EDIL3, TAOK1, LRP10, LDLRAD3, SGO1, CFAP20, YY1, STAC3, EPB41L5, RNF111, SGK1, IGF1R, CDKN1B, SLC36A4, C5orf15, CDK17, GRK4, DNAJB12, LMBR1, RPL30, MXI1, PXDC1, UBA7, IL25, ISG20, NEDD8, PTTG1, MAGEB1, TBK1, RNF128
Column: pbio.3000975.s011.xlsx-Merbl_2009-Description

Genes (147): PIM1, IGF1R, ARL6IP4, FLT4, RBCK1, BEAN1, TMEM174, RNF128, CDK1, ARRDC3, ARMC7, PDPK1, CUEDC1, SAXO4, BIRC7, TOM1L2, RASL11B, CDIPT, RIOK3, DCLK2, ECI1, EPB41L5, FLT1, YY1, TMEM61, MINDY3, ATXN3, UBL3, TMEM92, PLK1, WBP2, CTTN, CHMP6, NEK2, AURKA, NTRK3, NECTIN3, TMEM139, CSNK1E, FER, NTRK2, IL15, PRRG1, ENOPH1, SLAIN2, TAF1B, MCM10, PRKCB, TSLP, PLK2, ANKRD13D, HOMER2, HYCC2, TSPAN17, PRKG2, TMEM175, AVPI1, TOM1, PRKCQ, PHKG1, AURKC, FAF2, ANKRD13A, INKA2, GSK3B, LDLRAD3, RNF34, NTPCR, TRIM52, CSNK1G2, CSNK1G3, DYRK3, MATK, ZAP70, PASK, TRIM21, RASGRP3, PRRG4, JAK2, BLK, PRKCG, NEK4, NGLY1, NDFIP2, PRRG2, ITK, CYSTM1, NEK6, SIVA1, CAMK1D, PMEPA1, STAC, TMEM255B, TCEANC, TYRO3, KDR, BMX, NDFIP1, NTRK1, DIRAS1, FKBP3, GRK2, WBP1L, RAD23A, CSNK1A1, UBAC1, CHLSN, IKBKB, PLEKHG5, CDK2, SRMS, UBQLN2, RNF111, ABRAXAS2, DNAJB1, TAOK2, PHF7, MAP3K20, C11orf52, AFF4, CSF1R, RNF126, PNMA8A, ERBB2, NR4A1, ARRDC1, ROS1, SLC23A2, FGF12, NHERF1, FGFR1, CSNK2A1, C5orf15, H1-0, RNF185, RSPRY1, USP5, RPA2, CDKN1B, EEPD1, UBE3A, RNF115, TMEM252, BTK, IRS1, PIP4P2, PSMD4
Column: pbio.3000975.s011.xlsx-Merbl_2013-Description

Genes (219): PHGDH, RPL10, MINDY2, LAMTOR1, SMC3, MDH2, CANX, LSR, SMC4, KPNB1, RBCK1, CA2, PPP3CB, EPB41L2, SMC2, SPAG5, RAD21, COX5A, EBNA1BP2, VCL, TRAFD1, ITCH, TOLLIP, STOM, EGR2, PDIA6, NRAS, ADRM1, MIS18BP1, ALCAM, TAX1BP1, COPS3, SLC25A12, SPTBN1, MFF, RACK1, STMN1, SDHA, EIF4B, BUB1, UNC13A, ANLN, CLIC6, KIF11, NEDD4L, QRICH1, YBX1, LRRC59, SNRPB2, GNB1, ALYREF, RNPS1, OTUD5, HSPD1, ZBTB33, EEF1B2, ELFN1, KIF5B, SQSTM1, HSPA4, RPL24, RPL7, MAT2A, BSG, ATP5F1A, CDSN, FKBP3, TOMM70, ATP1A2, RPL13, KHSRP, OPTN, SDAD1, HIP1, ECHS1, NES, PLS3, LRRC43, ITM2B, KIF2C, AURKA, AHNAK, UBE2O, CDCA3, B4GALNT4, FAAH, RPL11, ALDH2, GRIPAP1, HP1BP3, TPX2, CDCA8, RPN1, SRP14, MAP4, RAB10, DLGAP5, VAT1, CCNB1, SLC25A11, CNOT10, H3-7, ZC3H6, COL6A2, EXOC6B, CKAP2, SRSF2, PDCD6IP, PRC1, APOBEC3B, PKM, ARIH1, BAX, S100A9, PAPSS1, RDX, LDHA, FAF2, PSMC1, PNN, HNRNPM, PMEPA1, EIF3A, FUNDC2, LMNB1, PCM1, RNF4, ATP5F1B, ARHGAP25, PLEC, CD3G, UBE2J1, HSPA9, GSTM3, UBXN2A, RABGAP1, USP14, TK1, SLC4A2, RSL1D1, CDCA5, UBE2L6, KPNA2, RECQL, NME1-NME2, POLDIP3, AHCYL2, UBXN7, SEC22B, GNAS, RPL29, UCHL3, TACC3, PKP4, ANXA1, GTSE1, LMNA, GOLGA4, PHB2, RPS17, DSP, TRIM28, NUSAP1, MDH1, CCT5, TMEM59, TTC21B, KIFC1, THRAP3, TRIM32, UIMC1, NDFIP1, CRYL1, USP11, IQGAP1, ACE, DCAF7, PRAME, FLOT1, SLC20A1, ABAT, PALM2AKAP2, PLK1, ST18, EXO5, CTNNA1, NPLOC4, TCAF1, FABP5, MYL12B, LMNB2, RAI14, HUWE1, STX3, RPS2, ZNRD2, PIP, HNRNPD, UBE2E2, PSMC6, TRIM37, TDP2, CKAP2L, ITM2C, SRP54, PHB1, KCNA5, NOC2L, SUB1, RPLP0, GPS1, PRR11, STAG1, AURKB, PDGFRA, KTN1, TXLNA, RACGAP1, PARP10
Column: pbio.3000975.s011.xlsx-Min_2014-Description

Genes (388): NEDD4L, GSTK1, POLD2, ZNF185, LLGL2, AFG2B, SMC2, EIF4G3, STAM, STX12, TST, CDCA8, SEPTIN7, SLC6A15, POLR2L, COPE, ABCE1, MYL9, RTTN, SCFD2, SYVN1, FMNL2, NDUFAB1, MRPL30, AURKB, CAPNS1, MFAP3, TUBGCP2, SLC16A7, LONP2, KIF4A, MEPCE, KDELR2, C7, INCENP, SEPTIN10, UBXN6, AKR1A1, MAN1A2, BPHL, USP11, WASHC2C, ATF7, SDF2L1, TRIP11, SNRPA1, TMBIM6, BCL2L13, LYRM2, MBD1, CNOT10, DMD, SSU72, GNB4, FARS2, ICMT, CLK3, SKP1, STX7, YARS1, CAPN2, STX4, SLC44A1, EPS15L1, NRAS, DERA, PRKAR1A, HDHD3, CCNL2, MRPL46, POLR1G, DONSON, CDC37, CPNE5, PLAC8, FYN, AGL, FGFR2, TPX2, ITSN1, BCL2L1, THYN1, PTGS2, RFC4, OGDHL, PDE12, CKAP2, EHD2, UBE3C, CCDC50, MST1R, EXT2, RXRB, USP24, PTGFRN, SKIC3, EPS15, PNPLA6, NUFIP2, ASPM, OSMR, BAD, HTRA2, GALE, ATP11A, YTHDC1, YTHDF2, HARS2, TRAPPC8, HMG20B, JAGN1, TGOLN2, ISG20L2, TUBA4B, SLC17A5, VPS33A, PRKACB, HGS, COA3, ACTR1A, MMAB, H2BC17, RACGAP1, CCNB1, TUBB2B, NSL1, MARCHF6, RIC1, CDC20, FBN1, MAP7D3, GRHPR, USP39, SETX, KYAT1, FASTKD3, NDEL1, SLC12A4, ANKHD1, P3H4, PURA, HS2ST1, SFSWAP, KIF23, APOO, ZFC3H1, KIF2C, TMOD1, CENPF, UMPS, EMC9, PRC1, KDM2A, CBR4, GSS, CHTF18, DNAJB14, KIF13A, CUX1, TIMM8A, OLR1, TREX1, HMMR, EXOC7, TAOK1, BLTP3B, PAFAH1B1, AGFG1, BCAP31, ATP7A, TIA1, USP36, DDHD2, YME1L1, BLTP2, CRELD2, UBL5, STX5, EIF1B, KIDINS220, RBM26, RFT1, PTPN2, AURKA, UQCR10, CIT, MAD1L1, CTPS1, IAH1, MICU2, NFU1, PTPMT1, ZWINT, POLR2E, SUN1, STAT1, EMC6, PIGU, HELZ2, YEATS2, SETD1A, DENND11, PHRF1, PPP6R3, VAC14, SLC12A6, EMC8, PCSK9, VTN, GAR1, NSFL1C, SERINC3, ANXA4, LIFR, C6, FAF1, NDUFA1, GATAD2A, CRYZ, TMEM106B, PPM1G, CCNA2, DDX51, EXOC8, PIEZO1, TAP1, FADS3, PTPRJ, PRPS2, CDK3, TMEM59, MACF1, RRAS, HCK, TCF25, KEAP1, RPS6KA1, LARP4B, SHCBP1, CCDC150, CENPV, UBE2D2, MED25, DTYMK, CMTM6, STX18, SLC12A5, RETREG3, ECPAS, CCNA1, RPS15, ESPL1, ACTN3, XRN1, ZNF281, RAC3, DUSP12, RSRC2, FNBP1, TRIM38, BCKDK, SCO2, TMEM87A, USP19, LACTB, ZNF740, AP1B1, H2AZ1, ILK, KIFC1, CSNK1D, COPS8, CHMP1B, TTF2, SLC39A6, KIF16B, PIGO, TMF1, NDUFAF2, PCYT1A, TAP2, GNAQ, CBX8, CORO1B, RAD23A, RTN4IP1, FARSA, TRIP12, APH1A, RER1, KIF22, CKS2, ASAH1, POLE, MIPEP, ZNF326, ZBTB40, TRMU, TRAPPC6B, TOP3A, CCNB2, ABCC5, PIP4P1, SACM1L, ZMYM3, NEMF, PFDN5, TTC17, FDXR, CROCC, PAIP1, UPF3B, LAMTOR3, PHF3, TBC1D8B, ARFGAP1, CTNNAL1, SRP54, ANLN, MPC2, YES1, MSH6, KIF11, M6PR, CLPP, SACK1D, FAM177A1, KIF2A, FHL1, RGPD4, SUCLG2, HSCB, NDUFA12, TDP1, SPG21, BUB1B, FANCI, SLC39A7, RABGAP1, ATPSCKMT, DMXL1, EIF4B, BLK, ATP9A, NEDD4, FNDC3B, HIBADH, SEC23B, ZCCHC3, PKN2, ECT2, ZFHX3, NCBP2, RNF169, FYTTD1, VPS13C, SRFBP1, CDK2, UTP11, KIF4B, ATL2, ING1, CASP1, CTNNA1, LGR4, METTL9, ALDH4A1, SLC25A17, MECR, PDIA5, SYAP1, COL4A6, ANXA6, CUL5, DHTKD1, NDUFA2, REEP4, BPTF, PGRMC2, CDK5, MSH3, DDX20, RBM7, KIF18A, TOP3B, SRP19, PRSS23, POLR3C
Column: pbio.3000975.s011.xlsx-Singh_2014-Description

Genes (392): CASP1, MED25, TMEM87A, PGRMC2, BCKDHA, COQ9, UTP11, HAX1, ALDH4A1, GATAD2A, USP11, TRMU, SLC6A15, KIF14, DNAJB14, MRPL46, CROCC, SHCBP1, HCK, PRKAR1A, TTC17, WDR33, SCARA3, HTT, BAD, RPS6KA1, ZWINT, BPTF, YEATS2, DDHD2, FDXR, TRIP6, TARS2, BCL2L1, UPF3B, PCYT1A, ETF1, CCNB1, TRIM29, YIPF5, SDF2L1, ZFHX3, NEDD4L, RIC1, PNPLA6, VPS18, MSH3, TRIM38, RAP1A, HMGB2, SLC39A7, TIMM8A, BUB1B, ELP1, SLC35E1, LGR4, SMC4, FNDC3B, TRAF2, CIT, CKAP2, DDX51, PTGS2, CDC20, WASHC2C, EMC9, ACADM, FANCI, KIF13A, TMEM59, GSTK1, AHNAK2, CPOX, CENPF, ACTR1A, ABCC5, TRIP11, LARP4B, CCNB2, MMAB, FYN, NDEL1, NCAPG, NDUFA2, ACACA, TDP1, MECR, TRAPPC6B, SCFD2, PHC2, ATP7A, RAD23A, KIF23, CCDC150, SELENOF, KRT17, CRYZ, CPNE5, CLK3, CLPP, COL4A6, STX7, TCF25, H2BC17, IDH3G, SLC16A7, ABHD6, CORO1B, YTHDF2, METTL9, HMMR, LYPLA1, CUL5, KRT8, SNX1, POLD2, HDHD3, NAXE, TRAPPC8, OLR1, PURA, PLAC8, LAMTOR3, CUX1, TUBGCP2, MST1R, KIF2C, SHC1, KIF16B, RAB3GAP2, ICMT, EXT2, ATPSCKMT, MARCHF6, RACGAP1, NFU1, PIGU, PRKACB, MPC2, TMEM106B, HSCB, ATL2, FAF1, PFDN5, SLC25A17, TUBA4B, PRC1, DNAJB1, PTPMT1, MRPL45, FNBP1, STX18, KIFC1, LIFR, ZCCHC3, MRPL30, SUN1, PAIP1, EHD2, YME1L1, CDK5, ANLN, SLC17A5, TAP1, EMC6, GALE, HTRA2, HIBADH, SETX, RRAS, DPY19L1, CSNK1D, FMNL2, PBK, LACTB, ERBIN, TOP3B, KEAP1, NSFL1C, CAPN2, EIF4G3, RETREG3, KRT75, EMC8, ASAH1, KDM2A, SLC12A6, SRFBP1, CCNL2, RBM34, USP13, TMF1, PPM1G, AURKB, FAM162A, CDCA8, VAC14, NUSAP1, GAR1, UBL5, PIGO, RGPD4, MAN1A2, ANKHD1, H1-1, AGFG1, NRAS, NCAPG2, ECT2, UMPS, CCNA1, KIDINS220, CDK2, PKN2, LCLAT1, NIBAN2, USP19, ATF7, EXOC7, DHTKD1, DMXL1, TOP2A, FARS2, RXRB, CENPV, GSS, PAFAH1B1, MAGT1, RPS15, TST, ISG20L2, NEMF, CDC37, BCL2L13, POFUT2, MICU2, MSH6, MANF, ZBTB40, SEPTIN10, YIPF3, ZNF740, TAP2, TTF2, PDIA5, STX12, NDUFAB1, RFT1, SRP19, EXOC8, GNB4, COPS8, ATP9A, KIF4A, SKIC3, KIF2A, AMFR, NSL1, M6PR, AKR1A1, TAOK1, IAH1, KDELR2, MEPCE, CCDC50, CNNM4, NDUFS3, DDX20, PDPR, CMTM6, ESPL1, FASTKD3, ITGB5, AURKA, ECHS1, SPG21, CYCS, MAP7D3, KIF18A, NDUFA1, SEC23B, DTYMK, STAM, RAC3, HEG1, CKS2, YES1, DMD, MRPL47, BLK, HELZ2, PRSS23, EIF1, PLK1, CLIC3, CPNE2, FGFR2, LARS2, RGPD1, FARSA, EMC4, IDH3A, BPHL, TOP3A, RER1, SYNPO, RNASEH1, FAM234A, PIP4P1, KIF22, CRELD2, ACTN3, ANXA6, TGOLN2, CBX8, POLR3C, HEXA, AFG2B, TMBIM6, RTTN, MBD1, PDE12, COPE, STX5, SCO2, SLC12A4, CHTF18, APOO, REEP4, JAGN1, SACK1D, ILK, THYN1, BCKDK, APH1A, CNOT10, ZFX, HGS, H2BC26, RSRC2, HMG20B, SFSWAP, FAM120B, CCNA2, BLTP3B, GNAQ, ACSF3, NDUFA12, POLR2E, RABGAP1, MIPEP, C6, TPX2, CTNNAL1, SLC2A14, MMUT, NUFIP2, NDUFB8, ZNF281, RBM7, KYAT1, SRP54, BCS1L, PHRF1, SYVN1, VTN, VPS13C, FYTTD1, SMC2, ASPM, DONSON, RPS27, KIF4B, CBR4, CTNNA1, TREX1, KRT84, INCENP, VPS33A, GOLGA1, TMEM97, PCSK9, BLTP2, ATP1A4, MAD1L1, NCBP2, PTGFRN, GTF2IRD1, ITSN1, SACM1L, EI24, UBE3C
Column: pbio.3000975.s011.xlsx-Singh_2014-Unnamed_2

Genes (397): PPFIA1, ERBIN, EMC4, SLC35B1, FDXR, PDHB, ELP1, KIF23, RABGAP1, HMMR, CLK3, TTC17, EBP, HAX1, MST1R, ATP9A, CNNM4, SLC2A14, TRMU, PRKCSH, HSCB, FGFR2, ZFHX3, MRPL30, KRT14, BCS1L, COQ6, ADGRG1, C12orf57, PKN2, ACO2, PEX1, PBK, UHRF2, MAGT1, KIF18A, RAC3, GNAQ, NUCB2, FARSA, MECR, TIMM8A, RETSAT, CENPF, ZNF281, EHD2, TOP3B, CHD9, CLIC3, CROCC, CDK5, DCXR, JAGN1, CKAP2, SYVN1, SLC16A7, INCENP, CKS2, NDEL1, RBM7, PRKAR1A, ZBTB40, BCKDHA, DDX20, CRYZ, HELZ2, RAB3GAP2, KIF22, TRAPPC8, TMBIM6, ME1, FNDC3B, NIBAN2, POGLUT2, SLC39A7, SNX1, CNPY2, CASP1, POLD2, DHRS7, LCLAT1, SRFBP1, OXCT1, LYPLA1, DMXL1, RDH13, H2BC17, ATP2B1, DDX51, ABHD6, AGFG1, PRSS23, MRPS14, TRIM38, SHC1, SPAG5, GNB4, DNAJB1, CRTAP, HTATIP2, GALE, EMC6, HEXA, CTNNA1, SKIC3, CIT, MANF, FAM162A, EMC9, PURA, RAP1A, GRB2, SMC2, CPS1, TST, EXT2, KIF4A, COL4A6, VAMP3, APOE, CPNE5, RXRB, SLC6A15, ACADM, CYCS, UMPS, UBE3C, CORO1B, KRT17, BAD, COPE, THYN1, ETF1, GSS, NAXE, POLDIP2, HGS, ACACA, STX18, SYNPO, AURKB, ATL2, RPS6KA1, SPG21, ALDH4A1, PLAC8, YTHDF2, ZNF740, LARS2, QRSL1, YIPF3, NDUFS2, SRP54, RSRC2, TGOLN2, PTGFRN, GPR108, PDIA5, HIBADH, PPA2, CCDC50, TCF25, CARS1, USP19, CDCA8, RCN2, SPRYD4, H1-1, MRPL47, KRT8, YES1, RACGAP1, BCKDK, MTHFD1L, HMGB2, BUB1B, GTF2IRD1, KIFC1, FAM234A, NDUFA1, MRPL45, LARP4B, RAB30, LMTK2, USP13, PRKCI, AARS1, SELENOF, PLK1, NBEA, YIPF5, OLR1, TMED3, MMAB, PIGO, ANXA6, NEMF, FGF2, ERGIC1, SQLE, CRELD2, STX7, DNAJB14, SACM1L, AHNAK2, HTT, FASTKD3, ATP7A, KIF2C, NFU1, NCAPG2, TREX1, CLCC1, DONSON, LACTB, CDC20, WDR33, ATF7, WASHC2C, SCFD2, PHLDA2, IDH3A, KCTD10, PAIP1, ECT2, NEDD4L, CPNE2, BLTP2, IL6ST, TOP2A, RHOF, TRIP6, EIF4G3, DDHD2, TAP2, CCNB2, MMUT, KIF14, DMD, PRC1, SHMT2, ITGB5, ETFA, MRPL46, ESPL1, DIABLO, TRIM29, IAH1, ZFX, ELOVL5, ATXN2L, ECHS1, MIX23, ETFB, GAR1, MBD1, ACSF2, CKAP5, COIL, UBQLN1, TAOK1, ATP5IF1, MCUR1, ACTR1A, GRPEL1, MTG2, POFUT2, TOP3A, TARS2, HCK, PPP1R18, POGLUT3, CDC37, RFT1, SHCBP1, TPX2, H2BC9, TPP1, PCSK9, NDUFA12, CPOX, PRDX5, SLC12A4, KIDINS220, ATP1A2, BLK, POLR2E, CAPN2, HTRA2, OSMR, ZWINT, COQ9, ZCCHC3, NDUFS3, BCL2L13, DCAF13, AURKA, PAFAH1B1, DES, SMC4, ADNP, VPS18, HDHD3, LRRC8A, FAM120B, PNPLA6, OSBPL8, EI24, DHTKD1, UBL5, NCAPG, YTHDF1, TMEM106B, ASAH1, SLC25A17, GSTK1, SERINC1, CBS, FKBP10, TRAF2, PLCD3, COL4A5, PCK2, ACSF3, ANLN, MYO6, TRIP11, KRT18, MSH3, SDHA, LPCAT1, RPL29, ILK, KYAT1, POLR3C, IDH3G, FAF1, PHC2, MRPL18, SDF2L1, TRAPPC6B, GRN, TMEM97, SCO2, KEAP1, LAMTOR3, STAM, VIM, RETREG3, ERGIC3, H2BC26, KDM2A, ACTN3, TAP1, CBR4, NRAS, KIF13A, FARS2, CTNNAL1, GOLT1B, PMPCA, ICMT, APOO, DOLK, MAP7D3, HMG20B, USP11, MIPEP, ASPM, ITPRID2, GOPC, KRT84, CNOT10, NDUFAF1, ACOT13, DTYMK, ARF6, FYN, KRT75, DPY19L1, NDUFB8, VPS33A, VPS26A, TSPAN1, GOLGA1, ATPSCKMT, CASK, RAB22A, KRT76, TRUB2, PFDN5, KIF2A, RER1, TUBGCP2, EIF1, PIGU, TTF2
Column: pbio.3000975.s011.xlsx-Singh_2014-Unnamed_4

Paper: PMC7758050 (part 1 of 2)
